Paper: PMC5840266 (part 2 of 4)
Source: Rummagene, which extracts columns of genes from supplementary tables. Genes are given as human symbols even where the study used another organism, and not in the table's order.

Column: 41598_2018_22384_MOESM7_ESM.xlsx-Upregulated_in_HERC2_KO-gene_short_name
Caption: and the role of one of its main interactors, SRGAP2, in neurogenesis and spine maturation**6**  Dataset 6
Genes (722): AACS AARS1 ABCA3 ABCC1 ACADS ACOT7 ACOXL ACTN3 ACTN4 ADAMTS8 ADCY1 ADCY9 ADGRG5 ADISSP ADNP2 AEBP2 AFAP1L1 AFF1 AGO2 AGRN AHR AIFM1 AK4 AKAP1 ALDOA ALG13 ALPL ANK1 ANK3 ANKRD24 ANKRD33B ANOS1 ANP32B ANXA11 ANXA3 AP1B1 AP1M2 AP5B1 APLN APOBEC3B APOBEC3C APOE ARAP1 ARF6 ARFGEF3 ARHGAP1 ARHGAP23 ARHGAP27 ARHGAP39 ARHGDIA ARHGEF16 ARHGEF5 ARRB1 ASCC3 ASS1 ATCAY ATP11A ATP1B2 ATP2A3 ATXN7L1 AXL B3GALT5 B3GNT7 B4GALNT3 BACE2 BAHD1 BAX BBS9 BCAM BCL11A BCL9L BCOR BEND3 BLVRB BNC2 BNIP3 BOK BRD4 BRINP1 BST2 C3 C6orf132 CACNA2D1 CAD CAMSAP3 CAPN1 CAPN15 CARD11 CARMIL1 CASKIN2 CASP9 CAVIN1 CBL CBLC CC2D1A CCDC6 CCDC71 CCDC86 CDC16 CDC20 CDC42BPA CDC42BPG CDC42EP2 CDC50B CDCP1 CDH1 CDH3 CDIP1 CDK18 CDR2L CDT1 CELF2 CELSR3 CGN CGNL1 CHGA CHML CHPF CHRM3 CHRNB4 CHST8 CILP2 CLCN7 CLDN3 CLDN6 CLUH CNN2 CNOT12 CNOT3 COBL COL18A1 COL1A1 COL5A1 COL6A1 COL6A2 COL7A1 COL9A3 COMTD1 COQ8A CPZ CREB3L1 CREB3L2 CRIPTO CSMD2 CSPG4 CTTN CUX2 CYFIP2 CYP26A1 CYP2S1 DBNDD1 DCAF4 DCLK1 DDB2 DENND4B DEPDC5 DHRS11 DHRS2 DHRS3 DHX34 DIAPH1 DLG5 DNAJB6 DNAJC11 DNMT3B DOCK5 DOCK6 DPP7 DPP9 DPPA2 DRAM1 DSG2 DSP DTX2 DUSP5 EEF1A2 EHD2 EIF2AK4 EMD EP300 EP400 EPB41L4B EPCAM EPHA1 EPHX1 EPPK1 ERCC2 ERVMER34-1 ESRP1 ETS1 ETS2 EZR F11R FAAH FADS3 FAM110C FAM124A FAM162A FAM163B FAM20C FARSA FASTKD5 FBLIM1 FBXO2 FDXR FEM1A FERMT1 FGF11 FGF19 FGF2 FHIP1A FHOD1 FLNA FLT1 FNDC10 FOSL1 FOXA3 FOXD3 FOXH1 FOXI3 FOXN3 FOXO1 FOXRED2 FRAS1 FRAT2 FUT1 FXYD5 GABRQ GAL GALNT17 GALNT7 GATAD2B GCN1 GEMIN4 GFPT2 GLS2 GPC4 GPR160 GPR176 GRAMD1A GRB7 GRHL2 GRM4 GRN GRTP1 GTF3C1 GYS1 H1-1 H3C11 HAPLN3 HAPLN4 HCFC1 HCN4 HEBP1 HERC5 HEXIM1 HEY2 HIF3A HK1 HLA-DQB1 HMOX1 HOOK1 HPN HSD11B2 HSPA1B HSPA5 HSPB1 HSPB8 HSPG2 HTT ID1 IDO1 IER3 IFITM1 IFITM3 IGF1R IGFBP4 IGSF21 IGSF9B IL27RA INF2 INO80D INPP5D INSR INTS1 IQSEC2 ITGA3 ITM2A ITPK1 ITPKB ITPR3 JADE2 JARID2 KCNG1 KCNK1 KCNN2 KCTD12 KCTD8 KDF1 KDM4A KDM4C KDM6A KDR KHDRBS1 KIAA0040 KIAA1217 KIAA1671 KIF1A KIF1C KLF16 KLHDC7A KLHL26 KLK10 KLRG2 KMT2D KNDC1 KPTN KRT18 KRT19 KRT7 L1TD1 LAD1 LAMA5 LAMC3 LARP1 LATS2 LCK LDHA LDLRAP1 LHFPL4 LINGO2 LPAR3 LRFN1 LRIG1 LRP1 LSR LZTS1 MACC1 MAL2 MAP1LC3B MAP1S MAP3K21 MAP3K6 MAP4 MAP7 MAPK8IP1 MARS2 MARVELD2 MATK MBOAT1 MBP MDH2 MED14 MEDAG MET METTL13 MFGE8 MGRN1 MICAL3 MID1IP1 MINK1 MKNK2 MLXIP MMP15 MMP25 MOB3B MOCOS MRM1 MRPS2 MT-CO2 MT-CYB MT-ND1 MT-ND2 MT-ND3 MT-ND4 MT-ND5 MT1E MT2A MTARC2 MTCL1 MYBBP1A MYC MYH14 MYLIP MYO1D N4BP3 NACC1 NANOG NANOGP8 NAT10 NAV2 NBEA NBEAL2 NCOR2 NECTIN1 NFKB2 NLGN4X NMNAT2 NMRK2 NOC2L NOL6 NOP2 NOS1 NOTCH1 NPTX1 NR3C1 NSUN2 NUDC OBSCN OGDH OGDHL OLFML2A OLFML3 OPTN OSBPL10 PABPC1 PABPC4 PACSIN3 PADI2 PADI3 PARP14 PATJ PCBP1 PCDH1 PCNX2 PCOLCE PDGFA PDGFB PDLIM1 PDPK1 PDZD4 PELP1 PFAS PFKL PFKP PGAM1 PGK1 PGRMC2 PHC1 PHLDA1 PHLDA2 PHLDA3 PIEZO1 PIF1 PIK3CB PIM2 PLAAT3 PLAU PLCB3 PLEC PLEKHF1 PLEKHG6 PLK1 PLP2 PMAIP1 POLR2A POLR3A POM121C POU3F1 POU5F1B PPARGC1B PPIF PPL PPM1H PPP1R16B PPP1R1B PPP2R2A PPP6R1 PPRC1 PPTC7 PRDM14 PREP PRKCH PRKX PRMT2IP PRNP PRPF19 PRR12 PRRC2A PRSS8 PRX PSPC1 PTGES3 PTP4A1 PTPN12 PTPN14 PTPN23 PXN PYCARD PYCR2 QSER1 QSOX1 RAB11FIP4 RAB20 RAB25 RABGAP1L RAPGEF5 RARRES2 RASL11B RAVER1 RBFOX3 RBM14 RBPMS2 RCC2 RCL1 RERE REXO1 RFLNB RFXAP RGL3 RHBDF2 RIMKLA RNF208 RNF213 RNF26 RNF44 RPAP1 RPS16 RPS27L RRAS RRAS2 RRM2B RRP1 RRP12 RRS1 RSPO4 RTKN RTN4RL2 S100A10 S100A11 SAC3D1 SACK1B SACK1D SACK1F SACK1G SACK1H SAMHD1 SAPCD2 SARDH SBNO2 SCAF1 SCAP SCN5A SCNN1A SDC4 SEMA6A SEMA6B SEPHS1 SERINC5 SERPINB9 SESN2 SETD1A SETD1B SF1 SF3A1 SF3B4 SFPQ SGTA SH2B3 SHANK2 SHISA9 SHROOM2 SIPA1L3 SIRT1 SKI SLC16A1 SLC24A3 SLC25A39 SLC33A2 SLC35F2 SLC39A14 SLC41A1 SLC43A1 SLC52A2 SLC6A6 SLC7A1 SLC7A5 SLC8A2 SLC9A1 SLCO4A1 SLK SMCR8 SMNDC1 SMOC2 SMPDL3B SNCB SOD3 SPATS2L SPEN SPIN1 SPINT1 SPINT2 SPNS1 SRM SRRM2 SRXN1 ST14 STC2 STEAP3 STK10 STK35 STX3 STXBP1 STXBP2 SUSD3 SYN3 SYNDIG1L SYT12 SYT7 SYTL1 TACC3 TAP1 TAP2 TAPBP TBL1X TBL3 TCF7L1 TCL1B TDRP TENT5B TERF1 TERT TEX13B TFE3 THEMIS2 THY1 TJP2 TJP3 TK1 TLE1 TMED9 TMEM132D TMEM158 TMEM184B TMEM214 TMEM38A TMEM63A TNFRSF10B TNFRSF8 TNIK TNKS2 TOB1 TOB2 TRIM22 TRIM25 TRIM28 TRIM71 TRIML2 TRIP6 TRMT61A TRNP1 TSLIG3A TTC9 TTLL12 TUNAR UBE2K UBE2Z UBQLN1 UBR4 UBTF UGP2 ULK1 UNC5A UNC5B UNC5D URB1 URB2 USP32 USP36 USP9X UTF1 UTP14A UTP3 VAMP8 VARS1 VASP VCL VENTX VPS18 VPS29 VRTN VSNL1 WBP2 WDR1 WDR62 WDR81 WFDC2 WIPF3 WNK2 XKR7 YAP1 YBX3 YLPM1 YTHDF1 ZBTB12 ZBTB3 ZC3H3 ZC3H7A ZC3HAV1 ZDHHC5 ZFPM1 ZIC2 ZMAT3 ZNF100 ZNF101 ZNF132 ZNF165 ZNF253 ZNF398 ZNF486 ZNF488 ZNF493 ZNF559 ZNF595 ZNF629 ZNF687 ZNF770 ZNF829 ZNF90 ZNF93 ZNHIT2 ZSCAN10

Column: 41598_2018_22384_MOESM7_ESM.xlsx-Upregulated_in_HERC2_KO-hgnc_symbol
Caption: and the role of one of its main interactors, SRGAP2, in neurogenesis and spine maturation**6**  Dataset 6
Genes (721): AACS AARS1 ABCA3 ABCC1 ACADS ACOT7 ACOXL ACTN3 ACTN4 ADAMTS8 ADCY1 ADCY9 ADGRG5 ADISSP ADNP2 AEBP2 AFAP1L1 AFF1 AGO2 AGRN AHR AIFM1 AK4 AKAP1 ALDOA ALG13 ALPL ANK1 ANK3 ANKRD24 ANKRD33B ANOS1 ANP32B ANXA11 ANXA3 AP1B1 AP1M2 AP5B1 APLN APOBEC3B APOBEC3C APOE ARAP1 ARF6 ARFGEF3 ARHGAP1 ARHGAP23 ARHGAP27 ARHGAP39 ARHGDIA ARHGEF16 ARHGEF5 ARRB1 ASCC3 ASS1 ATCAY ATP11A ATP1B2 ATP2A3 ATXN7L1 AXL B3GALT5 B3GNT7 B4GALNT3 BACE2 BAHD1 BAX BBS9 BCAM BCL11A BCL9L BCOR BEND3 BLVRB BNC2 BNIP3 BOK BRD4 BRINP1 BST2 C3 C6orf132 CACNA2D1 CAD CAMSAP3 CAPN1 CAPN15 CARD11 CARMIL1 CASKIN2 CASP9 CAVIN1 CBL CBLC CC2D1A CCDC6 CCDC71 CCDC86 CDC16 CDC20 CDC42BPA CDC42BPG CDC42EP2 CDC50B CDCP1 CDH1 CDH3 CDIP1 CDK18 CDR2L CDT1 CELF2 CELSR3 CGN CGNL1 CHGA CHML CHPF CHRM3 CHRNB4 CHST8 CILP2 CLCN7 CLDN3 CLDN6 CLUH CNN2 CNOT12 CNOT3 COBL COL18A1 COL1A1 COL5A1 COL6A1 COL6A2 COL7A1 COL9A3 COMTD1 COQ8A CPZ CREB3L1 CREB3L2 CRIPTO CSMD2 CSPG4 CTTN CUX2 CYFIP2 CYP26A1 CYP2S1 DBNDD1 DCAF4 DCLK1 DDB2 DENND4B DEPDC5 DHRS11 DHRS2 DHRS3 DHX34 DIAPH1 DLG5 DNAJB6 DNAJC11 DNMT3B DOCK5 DOCK6 DPP7 DPP9 DPPA2 DRAM1 DSG2 DSP DTX2 DUSP5 EEF1A2 EHD2 EIF2AK4 EMD EP300 EP400 EPB41L4B EPCAM EPHA1 EPHX1 EPPK1 ERCC2 ERVMER34-1 ESRP1 ETS1 ETS2 EZR F11R FAAH FADS3 FAM110C FAM124A FAM162A FAM163B FAM20C FARSA FASTKD5 FBLIM1 FBXO2 FDXR FEM1A FERMT1 FGF11 FGF19 FGF2 FHIP1A FHOD1 FLNA FLT1 FNDC10 FOSL1 FOXA3 FOXD3 FOXH1 FOXI3 FOXN3 FOXO1 FOXRED2 FRAS1 FRAT2 FUT1 FXYD5 GABRQ GAL GALNT17 GALNT7 GATAD2B GCN1 GEMIN4 GFPT2 GLS2 GPC4 GPR160 GPR176 GRAMD1A GRB7 GRHL2 GRM4 GRN GRTP1 GTF3C1 GYS1 H1-1 H3C11 HAPLN3 HAPLN4 HCFC1 HCN4 HEBP1 HERC5 HEXIM1 HEY2 HIF3A HK1 HLA-DQB1 HMOX1 HOOK1 HPN HSD11B2 HSPA1B HSPA5 HSPB1 HSPB8 HSPG2 HTT ID1 IDO1 IER3 IFITM1 IFITM3 IGF1R IGFBP4 IGSF21 IGSF9B IL27RA INF2 INO80D INPP5D INSR INTS1 IQSEC2 ITGA3 ITM2A ITPK1 ITPKB ITPR3 JADE2 JARID2 KCNG1 KCNK1 KCNN2 KCTD12 KCTD8 KDF1 KDM4A KDM4C KDM6A KDR KHDRBS1 KIAA0040 KIAA1217 KIAA1671 KIF1A KIF1C KLF16 KLHDC7A KLHL26 KLK10 KLRG2 KMT2D KNDC1 KPTN KRT18 KRT19 KRT7 L1TD1 LAD1 LAMA5 LAMC3 LARP1 LATS2 LCK LDHA LDLRAP1 LHFPL4 LINGO2 LPAR3 LRFN1 LRIG1 LRP1 LSR LZTS1 MACC1 MAL2 MAP1LC3B MAP1S MAP3K6 MAP4 MAP7 MAPK8IP1 MARS2 MARVELD2 MATK MBOAT1 MBP MDH2 MED14 MEDAG MET METTL13 MFGE8 MGRN1 MICAL3 MID1IP1 MINK1 MKNK2 MLXIP MMP15 MMP25 MOB3B MOCOS MRM1 MRPS2 MT-CO2 MT-CYB MT-ND1 MT-ND2 MT-ND3 MT-ND4 MT-ND5 MT1E MT2A MTARC2 MTCL1 MYBBP1A MYC MYH14 MYLIP MYO1D N4BP3 NACC1 NANOG NANOGP8 NAT10 NAV2 NBEA NBEAL2 NCOR2 NECTIN1 NFKB2 NLGN4X NMNAT2 NMRK2 NOC2L NOL6 NOP2 NOS1 NOTCH1 NPTX1 NR3C1 NSUN2 NUDC OBSCN OGDH OGDHL OLFML2A OLFML3 OPTN OSBPL10 PABPC1 PABPC4 PACSIN3 PADI2 PADI3 PARP14 PATJ PCBP1 PCDH1 PCNX2 PCOLCE PDGFA PDGFB PDLIM1 PDPK1 PDZD4 PELP1 PFAS PFKL PFKP PGAM1 PGK1 PGRMC2 PHC1 PHLDA1 PHLDA2 PHLDA3 PIEZO1 PIF1 PIK3CB PIM2 PLAAT3 PLAU PLCB3 PLEC PLEKHF1 PLEKHG6 PLK1 PLP2 PMAIP1 POLR2A POLR3A POM121C POU3F1 POU5F1B PPARGC1B PPIF PPL PPM1H PPP1R16B PPP1R1B PPP2R2A PPP6R1 PPRC1 PPTC7 PRDM14 PREP PRKCH PRKX PRMT2IP PRNP PRPF19 PRR12 PRRC2A PRSS8 PRX PSPC1 PTGES3 PTP4A1 PTPN12 PTPN14 PTPN23 PXN PYCARD PYCR2 QSER1 QSOX1 RAB11FIP4 RAB20 RAB25 RABGAP1L RAPGEF5 RARRES2 RASL11B RAVER1 RBFOX3 RBM14 RBPMS2 RCC2 RCL1 RERE REXO1 RFLNB RFXAP RGL3 RHBDF2 RIMKLA RNF208 RNF213 RNF26 RNF44 RPAP1 RPS16 RPS27L RRAS RRAS2 RRM2B RRP1 RRP12 RRS1 RSPO4 RTKN RTN4RL2 S100A10 S100A11 SAC3D1 SACK1B SACK1D SACK1F SACK1G SACK1H SAMHD1 SAPCD2 SARDH SBNO2 SCAF1 SCAP SCN5A SCNN1A SDC4 SEMA6A SEMA6B SEPHS1 SERINC5 SERPINB9 SESN2 SETD1A SETD1B SF1 SF3A1 SF3B4 SFPQ SGTA SH2B3 SHANK2 SHISA9 SHROOM2 SIPA1L3 SIRT1 SKI SLC16A1 SLC24A3 SLC25A39 SLC33A2 SLC35F2 SLC39A14 SLC41A1 SLC43A1 SLC52A2 SLC6A6 SLC7A1 SLC7A5 SLC8A2 SLC9A1 SLCO4A1 SLK SMCR8 SMNDC1 SMOC2 SMPDL3B SNCB SOD3 SPATS2L SPEN SPIN1 SPINT1 SPINT2 SPNS1 SRM SRRM2 SRXN1 ST14 STC2 STEAP3 STK10 STK35 STX3 STXBP1 STXBP2 SUSD3 SYN3 SYNDIG1L SYT12 SYT7 SYTL1 TACC3 TAP1 TAP2 TAPBP TBL1X TBL3 TCF7L1 TCL1B TDRP TENT5B TERF1 TERT TEX13B TFE3 THEMIS2 THY1 TJP2 TJP3 TK1 TLE1 TMED9 TMEM132D TMEM158 TMEM184B TMEM214 TMEM38A TMEM63A TNFRSF10B TNFRSF8 TNIK TNKS2 TOB1 TOB2 TRIM22 TRIM25 TRIM28 TRIM71 TRIML2 TRIP6 TRMT61A TRNP1 TSLIG3A TTC9 TTLL12 TUNAR UBE2K UBE2Z UBQLN1 UBR4 UBTF UGP2 ULK1 UNC5A UNC5B UNC5D URB1 URB2 USP32 USP36 USP9X UTF1 UTP14A UTP3 VAMP8 VARS1 VASP VCL VENTX VPS18 VPS29 VRTN VSNL1 WBP2 WDR1 WDR62 WDR81 WFDC2 WIPF3 WNK2 XKR7 YAP1 YBX3 YLPM1 YTHDF1 ZBTB12 ZBTB3 ZC3H3 ZC3H7A ZC3HAV1 ZDHHC5 ZFPM1 ZIC2 ZMAT3 ZNF100 ZNF101 ZNF132 ZNF165 ZNF253 ZNF398 ZNF486 ZNF488 ZNF493 ZNF559 ZNF595 ZNF629 ZNF687 ZNF770 ZNF829 ZNF90 ZNF93 ZNHIT2 ZSCAN10

Column: 41598_2018_22384_MOESM7_ESM.xlsx-Downregulated_in_HERC2_KO-gene_id
Caption: and the role of one of its main interactors, SRGAP2, in neurogenesis and spine maturation**6**  Dataset 6
Genes (686): AAGAB ABHD10 ABHD6 ACKR3 ACSS2 ADAMTS6 ADGRL3 AGO3 AGPAT4 AK7 AKAP6 AKAP9 ALPK3 AMER2 AMIGO2 ANKMY2 ANKRD1 ANTXR2 ANXA1 APLNR APPBP2 ARC ARGLU1 ARHGAP28 ARHGAP29 ARHGEF17 ARK2C ARL2BP ARL3 ARL4C ARLN ARRDC3 ASCL1 ASXL1 ASXL3 ATOH8 ATP1A2 ATP2B1 ATP5F1E ATRNL1 B3GLCT BAALC BAHCC1 BAZ2B BBS10 BCHE BCL2 BIRC2 BMI1 BMP5 BMP7 BOC BRIP1 BTBD17 C12orf57 C1orf21 C2orf80 C3orf70 C5 C6orf118 C8orf48 CA2 CACNG4 CADM1 CAMK2D CAMK2N1 CAPN6 CASD1 CASP8AP2 CBX4 CBX8 CCBE1 CCDC125 CCDC14 CCDC15 CCDC160 CCDC167 CCDC184 CCDC50 CCDC71L CCDC80 CCL2 CCNG2 CD4 CD82 CD99L2 CDC42EP4 CDC7 CDH10 CDH11 CDH2 CDH20 CDH5 CDH6 CDH7 CDON CEMIP2 CEP290 CERK CERS1 CETN2 CKAP2 CLDN11 CLEC11A CLGN CLIP1 CMTR2 CNN3 CNR1 CNTFR CNTNAP2 CNTNAP3 COL11A1 COL2A1 COL4A5 COL5A2 COL9A1 COL9A2 COLGALT2 COMT CPE CPLANE1 CPS1 CPXM1 CRB2 CREBRF CSPG5 CSRNP3 CTHRC1 CTNNA2 CTNNAL1 CTNNBIP1 CUEDC1 CXCR4 CXXC4 CYB5B CYP51A1 DAB2 DACH1 DBI DBX2 DCBLD2 DDIT4 DERA DHFR DHX40 DICER1 DLK1 DLL1 DMD DMRTA1 DNAJC15 DNER DPYSL5 DTX4 DUSP4 DUSP6 DYNLT2B E2F2 ECT2 EFNA5 EFNB1 EFNB2 EFNB3 EID1 ELAVL4 ELMOD2 ELOVL2 EMC10 EMID1 EMILIN1 EML1 EMX2 ENKD1 ENPP2 ENPP4 EPB41L5 EPHA3 EPHA4 EPHA7 EPM2AIP1 EXOC6 F10 F13A1 FABP7 FAM167A FAM181A FAM181B FAM222A FAM89A FAT4 FBN1 FBN2 FBXL14 FDFT1 FER FGF13 FGFBP3 FGFRL1 FHIT FIGN FIGNL1 FKBP7 FKBP9 FLNB FLRT3 FLVCR1 FOXB1 FOXG1 FPGT FRZB FSIP2 FST FUT8 FXYD6 FYN FZD1 FZD10 FZD2 GALC GALP GAS1 GBX2 GDF10 GGH GLB1L2 GLIPR2 GNG2 GPC3 GPC6 GPD2 GPM6A GPR161 GPRASP3 GREB1L GRK5 GRM3 GSTA4 GTF2B GUCY1B1 H2AC11 H2AC20 H2AC4 H2AC7 H2AZ1 H2BC11 H2BC12 H2BC14 H2BC17 H2BC5 H2BC9 H3C1 H3C10 H3C4 H3C7 H3C8 H4C1 H4C2 H4C4 H4C5 HAS2 HAUS4 HECA HECTD2 HEMK2 HERC2 HES1 HES4 HES5 HEY1 HGSNAT HMGCR HMGCS1 HOXA2 HOXB1 HS6ST2 HSBP1 HSD17B7 HSDL1 HSF2 HSPA13 HTR7 ID2 ID4 IDH1 IDI1 IER5L IFIT1 IFIT5 IFT52 IFT57 IFT81 IGDCC3 IGFBP5 IGFBPL1 IKZF2 IL17RD IL21R IL6ST ILDR2 IMMP1L ING4 INIP INSIG1 IRS4 IRX1 IRX3 ITGA5 ITGB8 JAG1 JAKMIP2 JUN KAT2B KATNAL1 KCNK10 KCNT2 KHDRBS2 KIAA1143 KIF15 KIF26B KLF12 KLF3 KLHDC8A KLHDC8B KLHL24 KLHL28 KNTC1 KRCC1 LAMP5 LASP1NB LBR LEF1 LGI1 LHFPL6 LHX2 LHX5 LIN52 LIPA LIPG LIX1 LLPH LMBRD2 LNPEP LNPK LOC400499 LPAR4 LPAR6 LPIN1 LRIG3 LRP2 LRRC10B LRRC17 LRRC3B LRRC4B LRRN3 LSAMP LSM11 LUC7L3 LZTFL1 MACROH2A2 MAGEH1 MAML3 MAN1A2 MAP2 MAP3K7 MAP6 MAPK10 MAPK11 MARCKS MBNL2 MBOAT2 MDFI MECOM MED30 MEGF9 MEIS1 MEIS2 MEST MGAT4A MIDEAS MIMS2 MKKS MLLT11 MLLT3 MMRN1 MMUT MNS1 MOAP1 MSANTD2 MSMO1 MXD4 NAALAD2 NAV3 NBPF15 NCALD NDNF NDST4 NECAB2 NEDD9 NELL2 NES NETO2 NGRN NHLH2 NIN NKX1-2 NKX3-2 NME5 NNAT NOG NOS2 NOVA1 NR2F1 NRCAM NRG1 NRIP1 NSDHL NSMCE1 NTAQ1 NTN1 NTS NUAK2 ODAD2 ODC1 OLFM3 OLIG3 OSBPL6 OTX1 PABPC4L PABPC5 PABPN1 PAK3 PAM PANK3 PAPLN PAPPA PAQR8 PARM1 PCDH15 PCDH18 PCDH19 PCDH7 PCDH8 PCSK9 PDCD4 PDE10A PDE4B PDLIM5 PEA15 PFKFB4 PGAP4 PHC2 PHLDB2 PHTF1 PIGX PIK3R1 PIK3R3 PKDCC PKIA PKNOX2 PLAG1 PLCH1 PLEKHA1 PLEKHB1 PLP1 PLXNC1 PM20D2 PNMA2 PNRC2 POGLUT2 POGLUT3 POU3F2 POU3F3 PPP1R14C PPP1R17 PPP1R3B PPP1R3C PREX1 PRKG1 PROS1 PRRX2 PRSS23 PRTFDC1 PRTG PRXL2A PSD3 PTGR3 PTN PTPN13 PTX3 PUS3 PYGO1 RAB33A RAB9B RALB RAP2A RASGEF1B RAX RBM24 RCN2 REEP1 RFTN2 RFX3 RFX4 RGL1 RGMB RGS16 RHOU RINL RMI1 RNF141 RNF144A RNF152 RNF175 RNF182 ROR2 RRM1 RSPO3 S100A4 S1PR1 SAMTOR SAT1 SCCPDH SCD SCD5 SCML1 SCUBE1 SCUBE3 SDC2 SDHAF4 SEMA3A SEMA5A SEMA6D SENP7 SEPSECS SEPTIN11 SERINC1 SESN3 SESTD1 SETBP1 SETD7 SH3BGR SIPA1L2 SIX3 SIX6 SKIDA1 SLC16A14 SLC1A2 SLC1A4 SLC35F1 SLC38A4 SLFN5 SLITRK1 SLITRK5 SLK SMOC1 SMYD2 SNAI2 SNX7 SOAT1 SOX1 SOX11 SOX21 SOX5 SOX9 SP5 SP8 SP9 SPATA13 SPON1 SPRY1 SPRY2 SQLE SSBP2 ST6GALNAC3 ST6GALNAC5 ST8SIA4 STARD4 STMN2 STON1 STOX2 STRA6 SULF1 SVIL SYT11 TACR3 TAF9B TAGLN3 TBC1D9 TCAF1 TCEAL7 TCEANC2 TCIM TCTN1 TEK TFDP2 TFPI TFRC TGFBR1 THEM6 TIFA TMEFF2 TMEM106C TMEM119 TMEM123 TMEM132C TMEM150C TMEM169 TMEM170B TMEM187 TMEM263 TMEM47 TMEM74 TMEM98 TMOD2 TMSB15A TNC TNFRSF19 TNRC18 TPBG TPPP3 TRH TRIM2 TRIM21 TRPM3 TSC22D1 TSC22D3 TSPAN13 TSPAN3 TSPAN6 TTC3 TTLL7 TTYH1 TUBA1A TUBD1 TXNDC16 UBE2J1 UCP2 UEVLD UGGT2 UHRF2 UNC5C VAMP4 VEPH1 VPS37D WDR76 WLS WNT3 WNT5B WNT7B WNT8B YAF2 YIPF4 YPEL2 YPEL5 ZBTB16 ZBTB41 ZDHHC17 ZDHHC6 ZEB1 ZEB2 ZFHX4 ZFP14 ZFP2 ZFYVE16 ZIC1 ZNF214 ZNF22 ZNF248 ZNF25 ZNF266 ZNF280C ZNF280D ZNF33A ZNF428 ZNF436 ZNF449 ZNF491 ZNF503 ZNF518B ZNF521 ZNF555 ZNF562 ZNF624 ZNF704 ZNF711

Column: 41598_2018_22384_MOESM7_ESM.xlsx-Downregulated_in_HERC2_KO-gene_short_name; 41598_2018_22384_MOESM7_ESM.xlsx-Downregulated_in_HERC2_KO-hgnc_symbol
Caption: and the role of one of its main interactors, SRGAP2, in neurogenesis and spine maturation**6**  Dataset 6
Genes (687): AAGAB ABHD10 ABHD6 ACKR3 ACSS2 ADAMTS6 ADGRL3 AGO3 AGPAT4 AK7 AKAP6 AKAP9 ALPK3 AMER2 AMIGO2 ANKMY2 ANKRD1 ANTXR2 ANXA1 APLNR APPBP2 ARC ARGLU1 ARHGAP28 ARHGAP29 ARHGEF17 ARK2C ARL2BP ARL3 ARL4C ARLN ARRDC3 ASCL1 ASXL1 ASXL3 ATOH8 ATP1A2 ATP2B1 ATP5F1E ATRNL1 B3GLCT BAALC BAHCC1 BAZ2B BBS10 BCHE BCL2 BIRC2 BMI1 BMP5 BMP7 BOC BRIP1 BTBD17 C12orf57 C1orf21 C2orf80 C3orf70 C5 C6orf118 C8orf48 CA2 CACNG4 CADM1 CAMK2D CAMK2N1 CAPN6 CASD1 CASP8AP2 CBX4 CBX8 CCBE1 CCDC125 CCDC14 CCDC15 CCDC160 CCDC167 CCDC184 CCDC50 CCDC71L CCDC80 CCL2 CCNG2 CD4 CD82 CD99L2 CDC42EP4 CDC7 CDH10 CDH11 CDH2 CDH20 CDH5 CDH6 CDH7 CDON CEMIP2 CEP290 CERK CERS1 CETN2 CKAP2 CLDN11 CLEC11A CLGN CLIP1 CMTR2 CNN3 CNR1 CNTFR CNTNAP2 CNTNAP3 COL11A1 COL2A1 COL4A5 COL5A2 COL9A1 COL9A2 COLGALT2 COMT CPE CPLANE1 CPS1 CPXM1 CRB2 CREBRF CSPG5 CSRNP3 CTHRC1 CTNNA2 CTNNAL1 CTNNBIP1 CUEDC1 CXCR4 CXXC4 CYB5B CYP51A1 DAB2 DACH1 DBI DBX2 DCBLD2 DDIT4 DERA DHFR DHX40 DICER1 DLK1 DLL1 DMD DMRTA1 DNAJC15 DNER DPYSL5 DTX4 DUSP4 DUSP6 DYNLT2B E2F2 ECT2 EFNA5 EFNB1 EFNB2 EFNB3 EID1 ELAVL4 ELMOD2 ELOVL2 EMC10 EMID1 EMILIN1 EML1 EMX2 ENKD1 ENPP2 ENPP4 EPB41L5 EPHA3 EPHA4 EPHA7 EPM2AIP1 EXOC6 F10 F13A1 FABP7 FAM167A FAM181A FAM181B FAM222A FAM89A FAT4 FBN1 FBN2 FBXL14 FDFT1 FER FGF13 FGFBP3 FGFRL1 FHIT FIGN FIGNL1 FKBP7 FKBP9 FLNB FLRT3 FLVCR1 FOXB1 FOXG1 FPGT FRZB FSIP2 FST FUT8 FXYD6 FYN FZD1 FZD10 FZD2 GALC GALP GAS1 GBX2 GDF10 GGH GLB1L2 GLIPR2 GNG2 GPC3 GPC6 GPD2 GPM6A GPR161 GPRASP3 GREB1L GRK5 GRM3 GSTA4 GTF2B GUCY1B1 H2AC11 H2AC20 H2AC4 H2AC7 H2AZ1 H2BC11 H2BC12 H2BC14 H2BC17 H2BC5 H2BC9 H3C1 H3C10 H3C2 H3C4 H3C7 H3C8 H4C1 H4C2 H4C4 H4C5 HAS2 HAUS4 HECA HECTD2 HEMK2 HERC2 HES1 HES4 HES5 HEY1 HGSNAT HMGCR HMGCS1 HOXA2 HOXB1 HS6ST2 HSBP1 HSD17B7 HSDL1 HSF2 HSPA13 HTR7 ID2 ID4 IDH1 IDI1 IER5L IFIT1 IFIT5 IFT52 IFT57 IFT81 IGDCC3 IGFBP5 IGFBPL1 IKZF2 IL17RD IL21R IL6ST ILDR2 IMMP1L ING4 INIP INSIG1 IRS4 IRX1 IRX3 ITGA5 ITGB8 JAG1 JAKMIP2 JUN KAT2B KATNAL1 KCNK10 KCNT2 KHDRBS2 KIAA1143 KIF15 KIF26B KLF12 KLF3 KLHDC8A KLHDC8B KLHL24 KLHL28 KNTC1 KRCC1 LAMP5 LASP1NB LBR LEF1 LGI1 LHFPL6 LHX2 LHX5 LIN52 LIPA LIPG LIX1 LLPH LMBRD2 LNPEP LNPK LPAR4 LPAR6 LPIN1 LRIG3 LRP2 LRRC10B LRRC17 LRRC3B LRRC4B LRRN3 LSAMP LSM11 LUC7L3 LZTFL1 MACROH2A2 MAGEH1 MAML3 MAN1A2 MAP2 MAP3K7 MAP6 MAPK10 MAPK11 MARCKS MBNL2 MBOAT2 MDFI MECOM MED30 MEGF9 MEIS1 MEIS2 MEST MGAT4A MIDEAS MIMS2 MKKS MLLT11 MLLT3 MMRN1 MMUT MNS1 MOAP1 MSANTD2 MSMO1 MXD4 NAALAD2 NAV3 NBL1 NBPF15 NCALD NDNF NDST4 NECAB2 NEDD9 NELL2 NES NETO2 NGRN NHLH2 NIN NKX1-2 NKX3-2 NME5 NNAT NOG NOS2 NOVA1 NR2F1 NRCAM NRG1 NRIP1 NSDHL NSMCE1 NTAQ1 NTN1 NTS NUAK2 ODAD2 ODC1 OLFM3 OLIG3 OSBPL6 OTX1 PABPC4L PABPC5 PABPN1 PAK3 PAM PANK3 PAPLN PAPPA PAQR8 PARM1 PCDH15 PCDH18 PCDH19 PCDH7 PCDH8 PCSK9 PDCD4 PDE10A PDE4B PDLIM5 PEA15 PFKFB4 PGAP4 PHC2 PHLDB2 PHTF1 PIGX PIK3R1 PIK3R3 PKDCC PKIA PKNOX2 PLAG1 PLCH1 PLEKHA1 PLEKHB1 PLP1 PLXNC1 PM20D2 PNMA2 PNRC2 POGLUT2 POGLUT3 POU3F2 POU3F3 PPP1R14C PPP1R17 PPP1R3B PPP1R3C PREX1 PRKG1 PROS1 PRRX2 PRSS23 PRTFDC1 PRTG PRXL2A PSD3 PTGR3 PTN PTPN13 PTX3 PUS3 PYGO1 RAB33A RAB9B RALB RAP2A RASGEF1B RAX RBM24 RCN2 REEP1 RFTN2 RFX3 RFX4 RGL1 RGMB RGS16 RHOU RINL RMI1 RNF141 RNF144A RNF152 RNF175 RNF182 ROR2 RRM1 RSPO3 S100A4 S1PR1 SAMTOR SAT1 SCCPDH SCD SCD5 SCML1 SCUBE1 SCUBE3 SDC2 SDHAF4 SEMA3A SEMA5A SEMA6D SENP7 SEPSECS SEPTIN11 SERINC1 SESN3 SESTD1 SETBP1 SETD7 SH3BGR SIPA1L2 SIX3 SIX6 SKIDA1 SLC16A14 SLC1A2 SLC1A4 SLC35F1 SLC38A4 SLFN5 SLITRK1 SLITRK5 SLK SMOC1 SMYD2 SNAI2 SNX7 SOAT1 SOX1 SOX11 SOX21 SOX5 SOX9 SP5 SP8 SP9 SPATA13 SPON1 SPRY1 SPRY2 SQLE SSBP2 ST6GALNAC3 ST6GALNAC5 ST8SIA4 STARD4 STMN2 STON1 STOX2 STRA6 SULF1 SVIL SYT11 TACR3 TAF9B TAGLN3 TBC1D9 TCAF1 TCEAL7 TCEANC2 TCIM TCTN1 TEK TFDP2 TFPI TFRC TGFBR1 THEM6 TIFA TMEFF2 TMEM106C TMEM119 TMEM123 TMEM132C TMEM150C TMEM169 TMEM170B TMEM187 TMEM263 TMEM47 TMEM74 TMEM98 TMOD2 TMSB15A TNC TNFRSF19 TNRC18 TPBG TPPP3 TRH TRIM2 TRIM21 TRPM3 TSC22D1 TSC22D3 TSPAN13 TSPAN3 TSPAN6 TTC3 TTLL7 TTYH1 TUBA1A TUBD1 TXNDC16 UBE2J1 UCP2 UEVLD UGGT2 UHRF2 UNC5C VAMP4 VEPH1 VPS37D WDR76 WLS WNT3 WNT5B WNT7B WNT8B YAF2 YIPF4 YPEL2 YPEL5 ZBTB16 ZBTB41 ZDHHC17 ZDHHC6 ZEB1 ZEB2 ZFHX4 ZFP14 ZFP2 ZFYVE16 ZIC1 ZNF214 ZNF22 ZNF248 ZNF25 ZNF266 ZNF280C ZNF280D ZNF33A ZNF428 ZNF436 ZNF449 ZNF491 ZNF503 ZNF518B ZNF521 ZNF555 ZNF562 ZNF624 ZNF704 ZNF711

Column: 41598_2018_22384_MOESM10_ESM.xlsx-All_proteins-Unnamed_25
Caption: linked to autism spectrum disorders76. UBE3A plays a role in dendritic arborization and synapse maturation77–7**9**  Dataset 9
Genes (737): AASDHPPT AASS ABCE1 ABCF1 ACLY ACOT7 ACP1 ACSL4 ACTC1 ACTG1 ACTN1 ACTN4 ACTR2 ACTR3 ADAR ADH5 AHCY AHNAK AHSA1 AIMP1 AIMP2 ALDH18A1 ALDOA ALYREF ANXA1 ANXA5 ANXA6 AP2A1 AP2M1 AP3B1 AP3D1 AP3M1 APEX1 API5 ARCN1 ARF4 ARGLU1 ARHGEF2 ARL1 ARL3 ARPC2 ARPC3 ASNS ATAD3B ATIC ATP2A2 ATP5F1A ATP5F1B ATP5F1C ATP5MG ATP5PB ATP5PD ATP5PO ATXN10 BANF1 BASP1 BAZ1B BCCIP BLMH BLVRA BUB3 BZW1 CACYBP CAD CALML5 CALR CAND1 CANX CAP1 CAPRIN1 CAPZA1 CAPZB CARHSP1 CASP14 CBS CBX3 CBX5 CCAR1 CCAR2 CCN1 CCT2 CCT3 CCT4 CCT5 CCT6A CCT7 CCT8 CDC5L CEBPZ CELF1 CFL1 CHCHD3 CHORDC1 CHTOP CKB CLIC1 CLIC4 CLINT1 CLTA CLTC CLU CNBP CNDP2 CNN2 CNN3 CNPY2 COL18A1 COPA COPB1 COPE COX7A2 CPSF6 CRABP2 CSDE1 CSE1L CSRP2 CSTA CTBP2 CTPS1 CTPS2 CTR9 CTSD CTTN CWC15 DARS1 DBI DBN1 DCD DCPH1 DDB1 DDOST DDX1 DDX17 DDX18 DDX21 DDX42 DDX5 DDX6 DEK DHX15 DHX9 DIMT1 DLAT DLST DNAJA1 DNAJB1 DNMT1 DNMT3A DNMT3B DPY30 DPYSL2 DPYSL3 DPYSL5 DRG1 DSC1 DSG1 DSP DSTN DYNC1H1 DYNC1LI1 EEF1D EEF1G EEF2 EFTUD2 EIF2A EIF2S1 EIF2S2 EIF3A EIF3B EIF3D EIF3E EIF3F EIF3G EIF3I EIF3L EIF4A1 EIF4A2 EIF4A3 EIF4G1 EIF4G2 EIF4H EIF5B ELAVL1 ENO1 EPRS1 ERH ERLIN2 ERP29 ETF1 EWSR1 EZR FADS1 FADS2 FARSA FASN FAU FBL FDPS FEN1 FERMT2 FKBP3 FKBP4 FLNA FLNB FLOT1 FLOT2 FN1 FOCAD FSCN1 FUBP1 FUBP3 FUS FXR1 G3BP1 G3BP2 GANAB GAP43 GAPDH GART GCN1 GDI2 GFPT1 GJA1 GLO1 GLRX3 GMPS GNAI2 GNE GNL2 GNL3 GPC3 GPC4 GPI GSTP1 GTF2I GYS1 H1-0 H1-10 H1-3 H1-5 H3-7 H3C1 H3C15 H4C1 HACD3 HADHB HAT1 HDAC2 HDGF HDLBP HEATR1 HECTD4 HELLS HK1 HMGA1 HMGA2 HMGB2 HMGB3 HNRNPA0 HNRNPA2B1 HNRNPA3 HNRNPAB HNRNPD HNRNPDL HNRNPF HNRNPH1 HNRNPH3 HNRNPK HNRNPL HNRNPM HNRNPR HNRNPU HNRNPUL1 HP1BP3 HSD17B12 HSD17B4 HSP90AA1 HSP90AB1 HSP90B1 HSPA4 HSPA5 HSPA8 HSPA9 HSPB1 HSPD1 HSPG2 HSPH1 HYOU1 IARS1 IDH1 IDH2 IGF2BP1 IGF2BP2 IGF2BP3 ILF2 ILF3 IMMT IMPDH2 IPO5 IPO9 IQGAP1 JUP KARS1 KHDRBS1 KHSRP KIF5B KPLCE KPNA2 KPNB1 KPRP KRT18 L1TD1 LAMA1 LAMB1 LAMC1 LARP1 LARS1 LASP1 LBR LDHA LDHB LEO1 LIN28A LMNB1 LMNB2 LRPPRC LRRC41 LRRC47 LRRC59 LSM14A LUC7L MACROH2A1 MACROH2A2 MAGED2 MAP1B MAP2 MAP4 MAPRE1 MARCKS MATR3 MAZ MCM2 MCM3 MCM4 MCM5 MCM6 MCM7 MDC1 MDH2 MDN1 MGST1 MID1 MIF MKI67 MRI1 MRPL9 MSH2 MSH6 MSI1 MSI2 MSN MT-CO2 MTDH MTHFD1 MTPN MTREX MYBBP1A MYH10 MYH14 MYH9 MYL6 MYO18A MYO1B NAA15 NACA NAMPT NAP1L1 NARS1 NASP NAT10 NCCRP1 NCKAP1 NDUFS1 NES NID1 NIPSNAP1 NOC2L NONO NOP2 NOP56 NOP58 NPEPPS NPM1 NSDHL NSUN2 NUCLEOLIN NUDT21 NUMA1 NUP107 NUP160 NUP205 NUP93 OGA OLA1 OTUB1 P4HA1 P4HB PA2G4 PABPC4 PABPN1 PAF1 PAFAH1B1 PAICS PARK7 PARP1 PCBP1 PCBP2 PCK2 PDCD6IP PDHA1 PDHB PDIA3 PDIA4 PDIA6 PDS5A PEBP1 PES1 PFAS PFDN2 PFKL PFKM PFN2 PGAM1 PGAM5 PGD PGK1 PGRMC1 PHB1 PHB2 PHGDH PIP PKM PLS3 PNN PODXL POLDIP3 PPA1 PPIA PPIB PPIG PPIH PPM1B PPP1CA PPP2R1A PPT1 PRDX1 PRDX5 PRDX6 PRKCI PRKCSH PRKDC PRMT1 PRMT5 PRPF19 PRPF6 PRPF8 PRPS1 PRSS1 PSAP PSIP1 PSMA1 PSMA3 PSMA4 PSMA5 PSMA6 PSMA7 PSMB1 PSMB5 PSMC1 PSMC2 PSMC3 PSMC4 PSMC5 PSMC6 PSMD11 PSMD12 PSMD13 PSMD14 PSMD2 PSMD3 PSMD4 PSMD6 PTBP1 PTGES3 PTMA PYM1 RAB13 RAB7A RACK1 RALY RANBP1 RANGAP1 RARS1 RBBP7 RBM14 RBM3 RBM39 RBMX RCC2 RCN1 RCN2 RECQL RHOA RIOK1 RNPS1 RPA1 RPA2 RPA3 RPL10 RPL10A RPL11 RPL12 RPL13 RPL14 RPL15 RPL18 RPL18A RPL19 RPL21 RPL22 RPL23 RPL23A RPL24 RPL27 RPL27A RPL28 RPL3 RPL30 RPL31 RPL32 RPL34 RPL35A RPL36 RPL37 RPL37A RPL38 RPL4 RPL5 RPL6 RPL7 RPL7A RPL8 RPL9 RPLP2 RPN1 RPN2 RPS11 RPS12 RPS13 RPS14 RPS15 RPS15A RPS17 RPS18 RPS19 RPS2 RPS20 RPS21 RPS23 RPS24 RPS25 RPS27 RPS27L RPS28 RPS29 RPS3 RPS3A RPS4X RPS5 RPS6 RPS7 RPS8 RPS9 RPSA RRM1 RRP12 RRP1B RSL1D1 RTCB RTRAF RUVBL1 RUVBL2 S100A6 S100A8 S100A9 SAE1 SAFB SARNP SBSN SEC63 SERBP1 SERPINB12 SERPINH1 SF3A3 SF3B1 SF3B2 SF3B3 SFPQ SGPL1 SHMT2 SLC25A1 SLC25A13 SLC25A3 SLC25A4 SLC25A5 SLC25A6 SLC2A1 SLC3A2 SLIRP SMARCA5 SMC1A SMC2 SND1 SNRNP200 SNRPD1 SNRPD2 SNRPD3 SNRPF SNU13 SNW1 SNX2 SOD1 SON SPTAN1 SQSTM1 SRM SRRM2 SRSF1 SRSF3 SRSF7 SRSF9 SSB SSBP1 SSRP1 STIP1 STK26 STMN1 STRAP STT3A SUMO1 SUPT16H SYNCRIP TAGLN TALDO1 TARDBP TARS1 TBCA TCERG1 TCP1 TECR TFAM THY1 TJP1 TKT TLN1 TMOD3 TMPO TNPO1 TOP1 TOP2A TOP2B TPI1 TPM1 TPM4 TPT1 TRA2B TRAP1 TRIM28 TRIM71 TSLIG3B TTLL12 TUBB TUBB3 TUFM TXN TXNDC5 U2AF1 U2AF2 UBA1 UBA2 UBE2I UBE3A UBR4 UBR5 UBTF UCHL1 UGDH UGP2 UPF1 UQCRC2 USO1 USP10 USP14 VAPA VARS1 VCL VCP VDAC1 VDAC2 VDAC3 VIM VPS35 VRK1 WARS1 WDHD1 WDR1 WDR5 WDR77 WDR87 XPO1 XPO7 XPOT XRCC5 XRCC6 YARS1 YBX1 YTHDF2 YWHAB YWHAE YWHAH YWHAQ YWHAZ ZC3H4 ZMYM2 ZNF512 ZNF532 ZYX
